Paper: PMC5996550
Source: Rummagene, which extracts columns of genes from supplementary tables. Genes are given as human symbols even where the study used another organism, and not in the table's order.

Column: 40478_2018_544_MOESM7_ESM.xls-Deletion_4q_ImpactGenesOn_SignalingPathways-Gene; 40478_2018_544_MOESM8_ESM.xls-Deletion_4q_ImpactGenesOn_MetabolicPathways-Gene
Caption: in oligodendrogliomas with 1p/19q co-deletion (Table 1; deletions: 4q, 9q, 13q, 15q, 18q; duplications: **7**)  Table S6. Genes located on rarely mutated chromosomal arms with strong impact on signaling pathways. (XLS 187 kb)
Genes (156): CCNI, CISD2, EIF4E, ANTXR2, MTHFD2L, CCNG2, LARP7, PARM1, EXOSC9, USP38, GLRB, PLK4, ELMOD2, MCUB, FAM13A, TLR2, PRMT9, TRPC3, HHIP, ARFIP1, RAB33B, KLHL2, EPHA5, AASDH, SCLT1, CLGN, INTS12, PRIMPOL, PAICS, EMCN, SPARCL1, ENPP6, RASGEF1B, KIT, FGF2, PALLD, SEC24D, G3BP2, DCTD, TIGD2, NPY1R, ZGRF1, MRPL1, PRDM8, CASP3, SORBS2, HELQ, ABRAXAS1, SMIM43, SPOCK3, CRACD, CENPC, OSTC, PDLIM5, DDX60, ACSL1, PAPSS1, SLC10A7, PPP3CA, FAM241A, UTP3, TMEM144, MMAA, SCRG1, FBXW7, DCLK2, MAML3, NEK1, PDGFC, TBCK, NAA15, ART3, THAP9, FHDC1, EDNRA, LNX1, PPA2, CDKN2AIP, RNF175, MAPK10, FRAS1, GRSF1, NUDT6, SHROOM3, RUFY3, TLR3, GSTCD, HPF1, ANKRD50, MFSD8, SGCB, PLRG1, UFSP2, TIGD4, CEP135, CDS1, CFI, PDGFRA, LRP2BP, SLC25A4, METTL14, GUCY1B1, TMEM131L, GRIA2, AFG2A, PRDM5, SRP72, SGMS2, GAR1, PPID, FRG1, CXCL5, RAP1GDS1, TBC1D9, CYP2U1, HADH, USO1, SCD5, CXXC4, SMARCAD1, SRD5A3, SNCA, METAP1, FBXO8, DDX60L, TRMT10A, HERC3, CBR4, AIMP1, CDKL2, EXOC1, ABCE1, SMARCA5, SMAD1, HOPX, UBA6, RASL11B, TMEM165, PPM1K, NOCT, GPRIN3, COQ2, THAP6, ADGRL3, UNC5C, CFAP97, NUP54, TSPAN5, C4orf33, SLC4A4, SH3D19, DCK, SH3RF1, TET2, YTHDC1, WWC2

Column: 40478_2018_544_MOESM7_ESM.xls-Duplication_7p_ImpactGenesOn_SignalingPathways-Gene; 40478_2018_544_MOESM8_ESM.xls-Duplication_7p_ImpactGenesOn_MetabolicPathways-Gene
Genes (85): ICA1, TMEM106B, STARD3NL, CYCS, FIGNL1, DDX56, FKBP14, RP9, MIOS, RNF216, COXFA4, PLEKHA8, ADCY1, CYTH3, KLHL7, POLR1F, MTURN, MMD2, ITGB8, PPIA, GRB10, AIMP2, POLD2, MRPL32, COBL, TSPAN13, NUDCD3, EIF3B, ZNRF2, DNAAF5, GNA12, CCM2, SUN1, JAZF1, OSBPL3, BLVRA, PDGFA, MAFK, EGFR, RBAK, ETV1, MATCAP2, PHF14, SCRN1, NACAD, ADAP1, HYCC1, AMZ1, SNX13, NUDT1, RAPGEF5, GSDME, CHN2, CPVL, PSMA2, FAM221A, UBE2D4, ZMIZ2, RPA3, EEPD1, SKAP2, IGFBP1, SFRP4, NUP42, ZNF12, FBXL18, PRKAR1B, AMPH, HECW1, OGDH, SNX10, ELMO1, TAX1BP1, SDK1, RAC1, PHKG1, POLM, NIPSNAP2, STK17A, CBX3, CCT6A, SUGCT, EPDR1, COA1, CAMK2B

Column: 40478_2018_544_MOESM7_ESM.xls-Duplication_7q_ImpactGenesOn_SignalingPathways-Gene; 40478_2018_544_MOESM8_ESM.xls-Duplication_7q_ImpactGenesOn_MetabolicPathways-Gene
Genes (158): FAM131B, TMEM130, LHFPL3, POT1, ZNF273, SEMA3D, RSBN1L, LRRC17, FZD9, CDK5, BUD23, VIPR2, TFR2, MRPS33, CALD1, ZNF425, ZNF3, LAMTOR4, AKAP9, ZNF117, AASS, ZC3HAV1, DOCK4, SMO, RBM33, ZSCAN25, ZNF107, RABGEF1, STAG3, SPACDR, TAF6, STX1A, LIMK1, ABCB4, MOSPD3, GIMAP7, TYW1, ZNF680, GALNT11, CCDC136, DYNC1I1, DNAJB6, WDR86, PCLO, KMT2C, CROT, ING3, ZNF282, LMTK2, ZNF138, RARRES2, LRRC61, DNAJC2, CNTNAP2, RHEB, COG5, GRM3, EZH2, FLNC, ZNF212, ANKIB1, CTTNBP2, PTPRN2, KDM7A, ST7, WDR91, ZNF92, BCL7B, CLDN15, PNPLA8, TMEM248, MLXIPL, CAPZA2, TRIM24, ZBED8L, GALNT17, EPHB6, NUB1, HBP1, GNAI1, TRIM4, ZNF277, TBL2, TSPAN12, ZNF394, VPS50, FZD1, GPR37, GTPBP10, ZNF862, GTF2IRD1, LRRN3, GCC1, GTF2I, DTX2, ZNF800, RHBDD2, THAP5, PTPN12, DUS4L, MET, ZKSCAN5, POLR2J, IFT22, HTR5A, PAXIP1, NPTX2, GRM8, GPC2, TFEC, ZNF777, ZSCAN21, STYXL1, PRKAR2B, ALKBH4, CADPS2, AGK, DBF4, TSC22D4, AP1S1, UBE3C, SMURF1, AUTS2, MTERF1, CFAP69, UFSP1, DLD, DMTF1, ELAPOR2, ZNF775, REPIN1, SAMD9L, ACTR3B, ZC3HC1, SRI, YWHAG, NAPEPLD, SRRM3, MKLN1, MEPCE, CYREN, GIMAP2, ARMC10, PMPCB, ASNS, GIMAP1, GAL3ST4, RUNDC3B, KRIT1, PTPRZ1, SLC12A9, CCDC146, ELN, COL26A1, AGAP3, SAMD9, RELN, ATP6V1F

Column: 40478_2018_544_MOESM7_ESM.xls-Deletion_9q_ImpactGenesOn_SignalingPathways-Gene; 40478_2018_544_MOESM8_ESM.xls-Deletion_9q_ImpactGenesOn_MetabolicPathways-Gene
Genes (170): TSTD2, TRMO, TRIM32, NCS1, MEGF9, PHPT1, ABCA1, XPA, C9orf85, RGS3, PTPDC1, AKNA, FAM120AOS, GNA14, BBLN, SLC27A4, LPAR1, RAB14, AOPEP, OLFM1, SARDH, EXD3, FUBP3, STRBP, DNM1, SPTAN1, GOLGA1, ADAMTS13, ST6GALNAC6, ABL1, HDHD3, SLC2A6, ANAPC2, GADD45G, PPP6C, ZNF79, GOLGA2, TRPM3, SEMA4D, CACNA1B, ZER1, FPGS, WNK2, TRAF2, SPOUT1, GALNT12, FBXW2, SLC44A1, MED22, SH3GLB2, UBQLN1, RALGPS1, EPB41L4B, NR4A3, NAIF1, WHRN, PAPPA, STXBP1, BSPRY, TLE1, DENND1A, KCNT1, APBA1, ZBTB34, SH2D3C, C9orf50, ERCC6L2, TNC, ABHD17B, BICD2, SET, SLC25A25, DOLK, SETX, DDX31, GOLM1, PALM2AKAP2, ST6GALNAC4, ZFP37, HABP4, GPSM1, ASS1, CARD19, FKTN, TMOD1, PSMD5, LRRC8A, ABCA2, MRPL50, EEIG1, NEK6, CTNNAL1, TTLL11, SMC2, TUT7, FAM78A, AUH, ECPAS, CRB2, ODF2, NSMF, MAPKAP1, CEP78, GARNL3, NOTCH1, LCN12, PGAP4, PRPF4, TEX10, ZNF462, PTAR1, LHX2, NOL8, ARPC5L, SURF6, PTPA, PABIR1, ENDOG, LHX6, TTF1, TOR1A, TBC1D13, NIPSNAP3A, AGTPBP1, SNX30, SPIN1, TRPM6, CORO2A, ANGPTL2, GKAP1, TGFBR1, SPACA9, SLC31A2, EGFL7, QNG1, RNF20, NMRK1, ZNF169, RAD23B, DNLZ, INIP, WDR5, DIRAS2, GAS1, RFK, CDK20, SCAI, GRIN1, OSTF1, TLE4, FNBP1, SMC5, TMEM268, FBP1, PIP5K1B, CEL, AIF1L, PTGR1, GABBR2, GCNT1, RMI1, GDA, ZNF510, TXN, C9orf40, NAA35, NDUFA8, ZBTB6, CAMSAP1, ECM2

Column: 40478_2018_544_MOESM7_ESM.xls-Duplication_11q_ImpactGenesOn_SignalingPathways-Gene; 40478_2018_544_MOESM8_ESM.xls-Duplication_11q_ImpactGenesOn_MetabolicPathways-Gene
Genes (129): ZDHHC24, ACY3, UBE2L6, NLRX1, STX3, SCN2B, INTS4, ZPR1, DSCAML1, GDPD5, CCS, LRRC10B, ZFP91, FADS2, PPP2R5B, CLP1, TOP6BL, CFAP68, C11orf87, KIRREL3, ZFPL1, FAU, PANX1, COA4, ALG8, TLCD5, TMEM179B, SLC35F2, MED19, RCE1, ABCG4, TMEM25, SPCS2, TM7SF2, RCOR2, RAB30, LTBP3, RAB3IL1, CDC42EP2, SYT7, HIKESHI, PAK1, GUCY1A2, YIF1A, ETS1, MS4A6A, KLHL35, BCL9L, MYRF, KCNK7, MCAM, NECTIN1, SF3B2, COX8A, TMEM138, ZNF202, POLD4, BRMS1, TRAPPC4, PLCB3, C11orf71, EHD1, CASP1, JAM3, EXPH5, GNG3, PLAAT3, BATF2, CNIH2, NARS2, ARAP1, FXYD6, TMEM134, SSH3, PRCP, ST3GAL4, IL18BP, ACAT1, CCDC86, UQCC3, MAML2, TMEM223, TBCEL, MRPL48, ANAPC15, C2CD2L, PYGM, FCHSD2, SCN4B, SLC25A45, RBM4, RBM7, GRIK4, ARRB1, SLC3A2, ARHGAP42, RELA, RBM4B, MUS81, NRGN, FLRT1, SART1, CLNS1A, KLC2, LRFN4, DLG2, KDM4D, FAM181B, MAP4K2, UVRAG, MAP6, PPME1, TMEM151A, PLEKHB1, VWA5A, CCND1, PLAAT5, UBXN1, KAT5, TMX2, CHRM1, MS4A4A, WDR74, AQP11, SDHD, RPUSD4, RNASEH2C, MS4A7, FADD

Column: 40478_2018_544_MOESM7_ESM.xls-Deletion_13q_ImpactGenesOn_SignalingPathways-Gene; 40478_2018_544_MOESM8_ESM.xls-Deletion_13q_ImpactGenesOn_MetabolicPathways-Gene
Genes (95): CPAP, TNFRSF19, ELF1, GPC6, RB1, IRS2, EFNB2, TRIM13, MTUS2, PCDH8, LAMP1, DIS3, MCF2L, EXOSC8, MTIF3, RAB20, SKA3, SOHLH2, NUDT15, ALG5, UFM1, SUPT20H, GTF2F2, FNDC3A, POGLUT2, SPART, ATP8A2, GJB6, ATP11A, DOCK9, KATNAL1, INTS6, BRCA2, SPRY2, USPL1, MRPL57, UBL3, N4BP2L1, WBP4, DCLK1, GPR12, MRPS31, RBM26, ZMYM5, MTRF1, NAA16, LPAR6, ABCC4, IFT88, EDNRB, RCBTB2, SACS, CKAP2, TPP2, CARS2, ADPRHL1, RASA3, ZMYM2, NUFIP1, RFXAP, TDRD3, LNX2, STK24, BIVM, PABPC3, PCDH17, POLR1D, RAP2A, NALF1, ARGLU1, LMO7, HS6ST3, SPATA13, ZIC5, MICU2, ARHGEF7, ESD, SLC9D1, STARD13, TM9SF2, DCUN1D2, ZC3H13, ITGBL1, FGF14, KLF12, TMTC4, GPC5, NDFIP2, KLF5, UGGT2, ZIC2, PIBF1, DNAJC3, SOX21, CLDN10

Column: 40478_2018_544_MOESM7_ESM.xls-Deletion_15q_ImpactGenesOn_SignalingPathways-Gene; 40478_2018_544_MOESM8_ESM.xls-Deletion_15q_ImpactGenesOn_MetabolicPathways-Gene
Genes (173): TRPM7, SLCO3A1, BNIP2, FGF7, LYSMD2, FAM174B, CDAN1, MAPKBP1, PAK6, RASGRF1, UBE2Q2, NEDD4, JMJD7-PLA2G4B, DAPK2, MYO1E, MAN2A2, LEO1, TMEM266, ISLR2, TMEM62, MESD, PRMT2IP, IREB2, SENP8, NIPA1, TMOD3, ITPKA, SHC4, IGDCC3, VPS13C, PIGB, CA12, CHST14, ACAN, TM6SF1, UBR1, TYRO3, CHAC1, TTC23, ARNT2, CSPG4, LARP6, ICE2, SERF2, SCAMP5, PIF1, TPM1, SCAMP2, TMEM87A, PGBD4, CTDSPL2, NEO1, TICRR, SYNM, BLOC1S6, CRTC3, GLCE, VPS33B, RPUSD2, GABRA5, SV2B, SPG11, GOLGA8B, PPIB, MEF2A, USP8, KLF13, GLDN, CHD2, ZNF280D, OTUD7A, NIPA2, LRRC49, HOMER2, KLHL25, MAP2K1, SEC11A, GANC, AEN, RSL24D1, ADPGK, PDE8A, ENTREP2, RYR3, SCG3, CPLX3, SNX33, MORF4L1, TSPAN3, RFX7, CCDC9B, FAM227B, CSNK1G1, IDH3A, RPS27L, RGMA, KIF7, EIF3J, HERC2, PARP6, SH3GL3, CAPN3, AP3B2, UACA, SNX22, COMMD4, STOML1, PPIP5K1, GOLGA8A, ARHGAP11A, USP3, AQR, CCNDBP1, LCMT2, NR2F2, AKAP13, IGDCC4, ARPP19, PAQR5, AP4E1, MFAP1, TCF12, NMB, KATNBL1, SLTM, PSTPIP1, IVD, GABPB1, MYEF2, COX5A, CORO2B, RNF111, BLM, AFG2B, NPTN, AAGAB, UBL7, SEMA7A, MEGF11, PDIA3, PRTG, CEP152, MAP1A, SCG5, GCHFR, TEX9, HAPLN3, TM2D3, CSK, SEMA4B, FEM1B, MRPL46, ALPK3, MAP2K5, LRRK1, LPCAT4, INO80, ZNF710, RPP25, MNS1, TLE3, NSMCE3, DNAJA4, RAB8B, PKM, COPS2, FURIN, TLNRD1, GNB5, NGRN, GREM1, RAB11A, TLN2

Column: 40478_2018_544_MOESM7_ESM.xls-Deletion_18q_ImpactGenesOn_SignalingPathways-Gene; 40478_2018_544_MOESM8_ESM.xls-Deletion_18q_ImpactGenesOn_MetabolicPathways-Gene
Genes (70): CABLES1, RNF125, ROCK1, DYM, PTGR3, FHOD3, ACAA2, ATP9B, GALNT1, CNDP2, POLI, TCF4, NPC1, MBP, PIAS2, WDR7, ESCO1, MYO5B, SLC66A2, ATP5F1A, RIOK3, CCDC102B, KCTD1, CNDP1, ATP8B1, ZNF24, RMC1, OSBPL1A, CHST9, DSEL, B4GALT6, HAUS1, NETO1, CABYR, TMX3, RBBP8, GREB1L, CELF4, PIK3C3, RNF138, NOL4, ARK2N, MIB1, SLC14A2, FECH, RAB27B, ZNF396, TTC39C, CBLN2, LMAN1, SYT4, ANKRD29, MAPRE2, SOCS6, MALT1, ELAC1, C18orf54, ZCCHC2, MBD2, MAPK4, ST8SIA5, SLC39A6, NEDD4L, SS18, CXXC1, CDH20, RIT2, CYB5A, SEC11C, GALR1

Column: 40478_2018_544_MOESM6_ESM.xls-1p19q_ImpactOnMetabolism-Gene; 40478_2018_544_MOESM5_ESM.xls-1p19q_ImpactOnSignalingPathways-Gene
Caption: high-impact genes widespread across the 1p/19q region (q-value < 0.05, Fig. 4b, Additional file **6**)  Table S5. Genes located on 1p/19q with strong impact on metabolic pathways. (XLS 115 kb)
Genes (647): NBPF3, ZNF8, PHTF1, RNF11, TMEM39B, ADGRL4, ATP5PB, CEBPG, SF3A3, EID2B, PTPRU, SPHK2, TMEM143, SYT5, PTP4A2, KIF1B, EMC1, YRDC, ZNF362, LRRC8C, LYPLA2, ZNF112, NUDT19, NTNG1, C1orf94, CNOT3, THAP3, ELOA, MTHFR, PTPRH, PLCH2, GSK3A, GPBP1L1, TRNAU1AP, CLCN6, GBP3, CYTH2, STRIP1, DNAJC6, TSEN34, NPHP4, PSMB2, NPAS1, ZNF776, STPG1, ZNF324, ZNF875, ZNF575, ZFP30, RPF1, ATAD3A, ZNF583, MFN2, SH2D5, ZNF565, ZNF71, HMGCL, OTUD3, PIK3R3, PLD3, YARS1, ADGRL2, TTC9B, NDUFA3, SNRNP40, PHLDB3, PEF1, PPP1R12C, PNMA8A, TBC1D17, ZNF468, EFCAB7, ZNF180, ZNF581, KDELR1, SHANK1, DNAJB4, SAMD11, MRTO4, EIF3K, HYI, KPNA6, LRRC42, CITED4, FNDC5, NR1H2, CPT1C, SKI, GBP1, ST7L, BMP8A, KCNC4, MTF2, BMP8B, NRDC, RTN2, PNRC2, NEXN, HPCA, SLC17A7, FBXO44, FXYD1, ERCC2, PODN, ZC3H12A, TMEM125, PSRC1, ZMYM1, CC2D1B, BLOC1S3, LYPD5, AP2A1, RPS19, PRKCZ, MAP7D1, SDC3, DR1, SIX5, SSU72, SPTBN4, GNL2, IPO13, PAFAH2, ZSCAN1, SNIP1, CDC42, DVL1, GNG12, EPN1, SLC9A1, OSCP1, MECR, ZNF582, PIGK, TMEM86B, HSPBP1, NHSL3, CLPTM1, INPP5B, PSMA5, AK5, CTPS1, UBR4, ZNF114, OPA3, GRHL3, SCMH1, EPS15, LMO4, ZCCHC17, ANKRD27, NAT14, SLC22A15, SYNC, RTCA, HSPB6, RIMKLA, EYA3, FAF1, TARDBP, ZNF221, PPP1R15A, HP1BP3, C1QC, CACNG6, FAM43B, LDLRAP1, ELOVL1, TNFRSF25, EIF2B3, MTF1, NUDC, WDTC1, ZBTB40, MIER1, RSBN1, DFFB, FUT1, KLHL21, SASS6, FBXO2, STK40, ADGRB2, KCTD15, PARK7, LRFN1, ZNF792, LUZP1, ZBTB8A, RNF220, NOVA2, ALG14, VSIG10L, SORT1, RUNX3, PTGFR, LZIC, NEGR1, TLCD4, RBP7, THRAP3, PROSER3, XRCC1, SCAF1, VAMP3, DDAH1, MIGA1, ZNF586, PHF13, ZNF529, RHPN2, ARID1A, AP2S1, HDAC1, MANEAL, KCNAB2, LMTK3, SAE1, EHD2, SLC1A7, TBCB, MAN1C1, SVBP, SFPQ, DPH5, BRSK1, SZRD1, SIGLEC9, MAGOH, ZFP69, RHCE, SELENOW, MYADM, EPHX4, MKNK1, ZNF256, GCLM, DLL3, PKN2, ERCC1, ZNF132, NADK, C1orf174, MEGF8, FKRP, ZBTB17, MAG, MRPS15, LRRC8B, MEAF6, NIPAL3, SSBP3, ZNF226, PRMT1, ZNF580, PADI2, NCDN, IRGQ, MED18, NSUN4, DYRK1B, TAF12, ZNF599, SPINT2, RBBP4, PRDM2, CDC20, LRRC4B, COL9A2, DLGAP3, PPIE, ST6GALNAC5, MAST2, CAP1, PLEKHA4, PPCS, CAPNS1, GPR88, LIPE, TXNDC12, SGIP1, ZNF667, ZNF571, PTBP2, NRAS, TRMT13, C1orf159, APOE, SPOCD1, ZNF222, ZNF480, DMWD, PVR, PDCD2L, FBXO42, MUL1, PPP1R8, CASP9, AKIRIN1, APOC1, LRRC41, ACOT7, RHBDL2, ZNF569, ZNF610, EPHB2, KIAA0319L, ASPDH, ZNF160, ZNF606, RAP1GAP, USF2, CYP2J2, ZNF600, SMAP2, C1orf216, NUMBL, KCNJ14, PRMT6, MYPOP, KIF17, TRAPPC3, CALM3, ZNF644, YTHDF2, VWA1, ERICH3, SIPA1L3, BCAS2, STRN4, RPL22, FABP3, MAP3K10, ZNF470, YIPF1, S100PBP, HNRNPL, MED8, CAMK2N1, BTBD8, DNAJC16, IGLON5, ZNF302, GPN2, SLC35D1, FAAH, PGM1, HFM1, TM2D1, MARK4, ZNF765, UBE2M, GPATCH1, TSHZ3, ZNF547, OSCAR, UTP11, ZNF404, CEPT1, CIC, PDCD5, CHD5, TPRG1L, GMEB1, ZNF235, ZNF568, ZYG11B, POLR1G, LEPROT, CCDC9, PRR19, ADPRS, PTAFR, DBT, FNBP1L, USP33, WDR47, EBNA1BP2, PUM1, ZNF444, GDAP2, TRIM45, ZNF420, NDUFS5, FCGRT, PLEKHG5, IFI44, ZFYVE9, ARHGEF10L, ATPAF1, SLC71A1, ZNF229, NOL9, CMPK1, ZNF697, STMN1, PAF1, C19orf12, RPS6KA1, GPSM2, PANK4, ZNF546, LRP3, PPP2R1A, TESK2, CAMTA1, ZNF528, ZDHHC18, C1orf50, LRRC8D, CLSTN1, DNAJC11, EXTL2, ACTN4, SNX7, C1orf52, HES5, ZNF436, ERRFI1, BCAT2, APLP1, PPP1R14A, NFYC, UROD, AIRIM, DBP, EEIG2, TMEM50A, PER3, GRIK5, ZNHIT6, SLC6A17, KIAA2013, AMPD2, HECTD3, SLC25A24, CYB561D1, DACT3, SAMD4B, TXLNA, POU3F1, SMIM12, PIGV, RIMS3, EXTL1, SDHB, IL4I1, GPI, STX12, SLC2A1, UBA2, ZNF264, TAF13, RPA2, ATP5IF1, MIB2, CYP4X1, SARS2, GARRE1, UBE2J2, SLC45A1, ZSCAN18, EFHD2, PPP5C, AJAP1, ZNF304, ZNF536, BAX, ZNF83, ZNF701, PPFIA3, ZNF30, USP1, MIIP, BCL10, ZNF677, MRPL37, FAM76A, MARCKSL1, DHDDS, CAPZB, ZNF570, HIVEP3, CCNE1, EID2, TSLIG1, TMEM201, FAAP20, CELSR2, PLEKHM2, GALE, KDM1A, COX6B1, B4GALT2, SSX2IP, HIPK1, HPCAL4, C19orf73, CLCC1, HOOK1, PRDX1, EFCAB14, WDR77, DPH2, MTOR, CTNNBIP1, CD22, FLT3LG, PIK3CD, RERE, LIN7B, RPL13A, ATP1A3, ECHDC2, KLHL27, PPIH, PEX10, CSDE1, PLA2G4C, SLC35E2B, ZMYM6, ATP13A2, ZNF544, ZNF805, DISP3, KDM4A, PRDM16, GABRD, TMEM69, SUPT5H, AXL, WDR3, OLFM3, TTF2, ELAPOR1, CA11, HPN, SCN1B, ST3GAL3, GPR3, ATP6V0B, C19orf47, USP48, IFT25, ATG4C, SLC8A2, PHACTR4, ZNF614, DNTTIP2, DENND2C, GARIN5A, MYCL, BEND5, IQCC, SRRM1, SLC25A33, ATF5, PTPRF, PSMD8, FOXJ3, ZNF837, CACNG7, UBE4B, GNB1, EIF3I, RLF, MBOAT7, MMACHC, DFFA, RPAP2, ERI3, NMNAT1, RNF19B, TRIM33, GRIK3, NOP53, LAMTOR5, ZNF329, PEPD, ID3, TRIT1, DMAC2, VRK3, MEIS3, LGI4, POLR2I, SH3BGRL3, ZNF567, SLC44A5, MORN1, PAK4, FXYD7, DHCR24, DNALI1, KLK6, RRAGC, PAFAH1B3, RCC2, VN1R1, ZSCAN22, PEX14, COX7A1, BSDC1, DEDD2, ZNF576, CCDC24, DNAJC8, ZNF766, RSRP1, POMGNT1, AK2, PTCH2, PRR12, ATP1A1, EML2, POP4, NDC1, ZNF227, RAP1A, CLIP3, TMEM59, BICRA, ACADM, KHDRBS1, NUCB1, PGD, DIPK1A, PRKCG, AP4B1, AGO1, PINK1, HSD17B14, ICMT, ZNF471, EXOSC10, UBXN11, RCC1, PLEKHG2, MTFR1L, ZNF684, SERBP1, BTF3L4, NAPA, LRRC47, FBXO27, ZNF146, SDHAF1
